Paper: PMC6514209
Gene lists read by software from the paper's tables and supplementary files (Rummagene). Names were converted to human gene symbols, whatever the organism studied; row order is not kept.

Column: 41598_2019_Article_43573.nxml--Gene_name
Caption: quantified based on the delta Ct and normalized to the reference gene GAPDH. Table **1**  Summary of quantitative PCR primersGAPDHVCLTLN1PXNITGA2ITGA6ITGAVITGB1ITGB3ANGPT1TIE2CXCR4vWFMCP-1VCAM-1ROCK1ROCK2
Genes (15): CCL2 GAPDH ROCK1 ITGA6 TLN1 TEK ITGAV ITGB3 ITGB1 ITGA2 ROCK2 CXCR4 ANGPT1 VCL PXN
